Paper: PMC8453916
Source: Rummagene, which extracts columns of genes from supplementary tables. Genes are given as human symbols even where the study used another organism, and not in the table's order.

Column: CYTO-99-814-s001.docx-0-FITC
Caption: consisted of six 8‐color FC tubes and is outlined in more detail in Table **S1**  Appendix S1: Supporting Information  Click here for additional data file
Genes (5): CD5 CD7 FUT4 CD2 CD36

Column: CYTO-99-814-s001.docx-0-APC-H7
Caption: consisted of six 8‐color FC tubes and is outlined in more detail in Table **S1**  Appendix S1: Supporting Information  Click here for additional data file
Genes (5): CD19 TFRC MME CD14 CD38

Column: CYTO-99-814-s001.docx-5-Parameter
Caption: consisted of six 8‐color FC tubes and is outlined in more detail in Table **S1**  Appendix S1: Supporting Information  Click here for additional data file
Genes (5): KIT TFRC FCGR1A CD33 CD36
